Source: Rummagene, which extracts columns of genes from supplementary tables. Genes are given as human symbols even where the study used another organism, and not in the table's order.

Genes (33): FABP6 ABCA1 FABP5 ABCG5 FABP4 FABP7 CPT1A FABP1 ACAT1 ATP5F1B CD36 CD40 ABCG1 IL18 COX4I1 ICAM1 SLC27A4 IL10 NDUFS3 SLC27A3 SLC27A6 SLC27A2 FABP3 FABP2 NPC1 SRA1 SLC27A5 IL6 CRP NPC1L1 UQCRC2 LDLR SLC27A1
Column: pone.0087313.s001.doc-0-mRNA
Caption: of genes for real-time PCR analyses are listed in Tables S1 and S2 in **Materials and Methods S1**  (DOC)  Click here for additional data file

Genes (17): CD40 NPC1 NPC1L1 SREBF2 CRP SRA1 ABCG5 CD36 IL6 CCL2 ABCA1 CETP ABCG1 LDLR ICAM1 FAS LCAT
Column: pone.0087313.s001.doc-1-mRNA
Caption: of genes for real-time PCR analyses are listed in Tables S1 and S2 in **Materials and Methods S1**  (DOC)  Click here for additional data file

Paper: PMC3909091
